Gene lists read by software from the paper's tables and supplementary files (Rummagene). Names were converted to human gene symbols, whatever the organism studied; row order is not kept.

Genes (608): SREBF1, STAMBPL1, CD300LB, LAIR1, LAMA2, MRC2, CCL4, CCL3, MYO5A, IER3, MATN2, CXCR4, CD63, AXL, LHFPL6, ICAM1, GALNT6, PARP14, CLRN1, SELENON, DPYSL2, MARCKSL1, ZSWIM6, FCGR1A, CLEC1B, MSR1, CXCL1, GNAS, HMOX1, LYVE1, TREML2, FSTL1, NCF4, IL3RA, AQP8, ABTB3, IL7R, PLA2G15, ITPRIP, KCNJ2, NTN1, CLIP2, PFKFB4, ICOS, FPR1, FAM78A, ARB2A, CRTAP, GLS, KLF2, CLEC7A, DYRK3, PRMT2, ASB4, PLAUR, MUSTN1, DDR1, SLPI, LCN2, GPR160, ARHGAP25, WDFY4, COL4A1, PTPN18, CSF2RB, PAMR1, LIMK1, PMEPA1, CX3CR1, CDK14, BLNK, CYGB, CTTNBP2NL, SERPINA12, NCKAP5L, LGALS1, GZMA, CARD11, ARHGAP22, CD84, CYBB, NTAQ1, MEST, ACAP1, ABCC1, EXOC3L4, PLD4, LSP1, DDR2, AKR1B10, RNF213, MCM3, GPR18, TCF21, ITPR3, INPP5D, LDAF1, HIP1, JAML, MSN, KLF6, ARHGAP44, DCAF4, HCLS1, IGFBP3, FABP4, DOCK2, IKZF1, CD86, HAP1, PTGIS, TSPAN13, AKT3, PARVB, NMI, TNFSF10, GPIHBP1, BATF3, AMER2, NFKB2, FPR2, SULF1, FAM229B, NIBAN2, ESYT1, RNASEL, MTHFD1L, HK3, HSPA1A, WLS, GPR141, CRYBA4, HAUS8, RASGRP1, STK10, MCUB, PPP1R14A, EBI3, IL1A, NCKAP1L, VCF1, CAPNS1, GFRA2, FAM217B, MIGA1, GALNT10, CYB561, ST8SIA4, TMEM26, EVL, RASL11A, AKNA, RTL5, ANGPTL2, ZMYND15, DNPH1, KCNJ10, C3AR1, NCS1, FLI1, ARL5C, FYB1, PCOLCE, PIP4K2A, SKP2, HMGN3, EFNB2, ADM, VAT1, GMDS, ARHGEF16, SOX4, P2RY10, MS4A7, IFNGR1, BEND4, MSC, MAP4K1, DEFB1, LILRB4, COTL1, TXK, ADAM11, KLRD1, KLF4, DYNLL1, ARRDC3, SLC16A13, MAN1C1, IGFBP7, TSPAN32, TLR2, PPP1R9B, SNX20, ADAMDEC1, SCIMP, ABCC5, SH3PXD2B, TM6SF1, GSTM3, CD69, ATP2A3, RASA3, NID1, MYO1G, ACSS1, GDPD5, GNG2, B4GALT5, PLEKHO2, PPM1H, AGTRAP, TMEM164, RAMP1, VSTM4, ADGRA2, WIPF1, UNC93B1, PPFIA4, FASTK, IL33, GABRA3, PF4, ARHGAP11A, NRROS, TNFRSF11B, IL36G, MOSPD2, EDA2R, FBN1, PILRA, ADRB2, SERPINH1, WTIP, SPN, CLEC9A, RGS3, CRYBG2, GPNMB, ENTPD1, GADD45A, FRMD4A, S100A4, JDP2, CLEC10A, PLSCR1, CRISPLD2, RASIP1, CD101, FLT3, CD93, ARHGAP9, EXOC4, CEP250, SLA, SIRPA, LXN, PLA2G4A, EMILIN2, PHLDA3, SNAI2, FHAD1, LY86, GEM, PACS1, ADGRG2, GPR84, TNXB, SYNDIG1, SLAMF7, HPSE, ANXA5, GJA1, NCF1, THBS1, GCSAM, RINL, OST4, CCBE1, ZDHHC2, ZSCAN18, NAGK, HVCN1, RALGDS, PDE5A, BMP5, ARL4C, DKK3, CALHM5, ADGRE1, MSANTD3, ADGRG5, NIN, PPM1J, SLC16A3, MARCKS, FAM124A, BASP1, CD48, CCR7, TREM2, ADAM15, CMTM3, HAVCR2, PRICKLE2, PACC1, KCTD17, ARHGAP15, CKB, PSTPIP1, HCAR2, LPAR1, IFT22, EHD2, CCDC88A, RFTN1, CTSW, FERMT3, PIK3R5, RAB8B, B4GALT6, RAPH1, PGM1, TRIM47, HLX, SMIM3, RCN3, IGSF6, TNFRSF11A, MEFV, PALM, ACSBG1, RELB, MPEG1, FOXM1, CCR1, ACVRL1, TIPE2, TBC1D19, LMTK1, ADRA2B, MXRA8, SASH3, SMAD6, ATP8B2, TNFRSF21, BUB1B, CCDC148, PDLIM2, GRK3, EMP3, HEYL, PDLIM1, EFEMP2, LPXN, TAP2, TIFAB, MICALL2, TRIM35, KCNK2, GLTP, HCST, CD68, OTULINL, IFI30, IFI44, GGTA1, RENBP, C1QB, EVC, IRF8, PPP1R18, PTGS1, VEGFC, CCR2, CH25H, IP6K2, ANO6, POU2F2, VLDLR, SLC13A5, COL6A3, MARCO, MXRA7, PRDM1, ADAMTS2, DRAM1, CLEC6A, TRAF1, IER5, PRIM1, LZTS3, CSF3R, NCAPG2, KCNK6, SGCB, HTRA1, PROCR, RASA4, LILRA5, ART3, SYT9, LCP2, CFD, CASP1, SRGN, SCD5, MAP3K8, RNF144B, GDF2, FNIP2, IL20RB, NPC2, PDGFRB, OAS2, RAD51D, GNGT2, CLEC4D, ADAM19, RARB, CDH5, METRNL, HOXB2, PLA2G7, PCDH17, CD300E, ARHGAP4, TGFBI, GRK1, VIM, GDF10, S100A6, INHBB, SMPD3, SEMA4D, LOXL2, ABR, CHST14, NBEA, KDM2A, ANXA1, REEP5, FHOD1, NXPE3, VCAM1, TLR7, TNNI3, OLFML3, IL16, MCM2, LTB, RAB11FIP5, CCL2, DOK2, AP1S3, METTL15, CHCHD6, SLC16A9, CD44, RAB31, LAMC2, CKAP4, EHD3, GPX3, GLIPR1, SCN1B, RGS10, COL1A2, MAMDC2, MVB12B, PDGFRA, IQGAP1, PLXND1, IRAK3, GMFG, MEIS3, ADGRV1, SLC29A3, HDC, HCK, SHISA2, SPIC, CALHM2, ABCG1, FRZB, TSPAN7, EPHA7, GPC6, ICAM2, JAK3, PLEK, PTPRO, ARRB1, CDK5R1, DNAJB13, FLNA, ARHGAP31, RCAN3, CRYAB, TSC22D3, PLAC8, GOLM2, THEMIS2, CCDC102A, PRKCB, ANKRD44, CD5L, TMEM86A, HIC1, RIGI, RGS16, CD247, CFP, TMEM221, BIN2, ESM1, STAB2, EHD4, TLR6, CDS1, CD72, APAF1, TSPAN3, P2RY12, TIFA, AK7, SEMA6D, DNASE1L1, IFIT2, F13A1, PIK3CG, KLRB1, TNFAIP3, SLC15A3, SGCE, CD180, AMZ1, VSIG4, CTSS, IFT57, DCN, ACER2, TNFRSF19, ASAH1, ABCC4, IRAG2, EGR2, OXCT1, NUCB2, CERK, TWF2, CDC42EP3, ANXA3, LGSN, SLC9A9, MCOLN2, BGN, ALOX5AP, PXDN, SLC11A1, RNASE6, MICAL1, PLEKHO1, BTK, DAPP1, LAPTM5, MYLIP, IL18BP, THBD, FGD2, STX11, RAB42, GSTM4, PYHIN1, LTBP3, HACD4, IRF7, SLC2A3, LRRC25, FBLIM1, UBD, ANXA2, PBX4, GLIS2, CYTIP, ALDH3B1, ADAM8, IL10RB, MYO9A, COL5A1, GUCA1A, GATM, PPIC, NFAM1, EFEMP1, PRG4, PIK3CD, MYL12B, GUCY1B1, SPATA6, TAGLN2, NIPA1, CHST7, SLC9A1, CCL7, CASTOR2, CBR3, GNG10
Column: Table_4.xls-Sheet1-Table_S4_DEGs_in_each_STEM_cluster_of_NAFLD_progression_group_or_PTFC_treatment_group
Caption: of NAFLD progress group, including 674, 533 and 134 DEGs (Figure 3B left and **Supplementary Table S4**)  Click here for additional data file

Genes (473): GBP3, PAPSS1, CD53, GIMAP4, BANK1, CDCA7L, MBD1, CALHM6, ARMCX1, CD74, LCK, GCK, POLA1, ACY3, KBTBD11, PYGB, PRAF2, MGST3, ANTXR1, VILL, KCNAB2, COLEC11, SDC3, ADAMTS7, SELENOM, NAV1, LUM, PKM, TSTD2, TMEM237, ISG15, TIMD4, ALDH3A2, PITPNM1, TUBA1A, PDIA3, MBP, LY75, BST2, PRR5L, MCM4, BST1, ITGB7, LEAP2, CD7, PLXNA1, PADI2, CD8B, GRK5, CD5, ITGB2, NES, IFITM2, CD6, CCL22, SERPINA7, CXCR6, UBE2L6, AIF1, TENT5C, CEP192, PRPS2, SLC41A2, FOLR2, GAS7, RTP4, MAPRE2, TTC21B, GPM6B, PIGB, NECAB1, MAFF, LYN, COQ8A, CYBA, XDH, ABCG5, FBXW5, CTBP2, TES, CASP7, CCND2, CDC14A, PLK4, RASGRP3, MAGEH1, DPT, RERG, SLC7A7, ZMAT1, MS4A1, PLCG2, PTGFRN, WDPCP, GJA10, GBP7, TMEM51, KIF15, VASN, PSMB8, CCR5, KLHDC7A, TMEM176A, KCTD12, GLIPR2, ATAD2, NUPR1, SHISA5, KCTD11, ADAP1, FAM149A, PKP3, ST3GAL5, MLEC, UHRF1, ACTN1, SPNS2, RD3, FCGR2B, MAP2K6, AK1, SUSD3, SYK, SSTR5, MYZAP, ADAMTSL2, RELL2, TMEM106A, HMMR, LIMS1, LIMD2, CSF1R, NEDD9, GBP1, CCDC88B, FAM167A, RRAGD, SYT11, SPRY1, TMEM258, ST6GAL1, TPMT, MCM6, MEIOB, KNL1, CSF2RA, CCNG1, APP, CENPH, ICOSLG, HK2, SERPINB9, NDN, HSPA1B, TBXAS1, PRKAR2B, CD52, FCER1G, FNDC5, PALM2AKAP2, NXPE4, CD300LD, PANX1, UPP1, PLAGL1, ACSL4, SH3BP1, TMSB10, UBA7, SNN, HOXA3, CACNB3, COL8A1, MLKL, ZC2HC1A, DSE, RAB19, PHLDB1, DERL3, CEP55, C1QC, FLRT2, TNFAIP2, CYP1B1, AIDA, WT1, ARVCF, CLSTN2, LRRK2, TCEA3, PDE4A, ALDH18A1, RAB20, GOLM1, TUBB, PSMB10, CD2, TBC1D10C, TBC1D4, ARHGEF2, NXPE2, ITGA8, PCP4L1, ICA1, ELF4, FAR1, CYTH4, EDNRA, RBMS3, KIF21B, MMP2, ARRDC1, LIN7A, ZEB2, NAALAD2, CD274, NELL2, KNTC1, VAV1, ALCAM, CLEC4F, PMP22, C1QA, ABCG8, PTPRC, LY6E, WAS, ST6GALNAC4, ADCY7, CIITA, TYROBP, RIPK3, PDGFRL, PLGRKT, DZANK1, CCM2L, PTPN22, SH2B2, SOCS5, ARHGAP26, SAMHD1, DEXI, F2R, NPAS2, NKG7, NFKBIE, CPE, HDAC9, GHR, MR1, TNFAIP8, XCL1, HSD17B6, ITGA4, STEAP4, SNTG2, RIPOR2, ENPP5, SLC38A1, ATP8A1, CRIP1, RTTN, LHX6, PYCR2, CD3D, C1QTNF7, ACTR3B, NCOA7, DENND2D, SLC36A1, SP140, IKBKE, ESCO2, ABI3BP, TLE3, CYS1, PRCP, LST1, PPM1M, SELPLG, SOAT1, GPAT2, SLFN5, CCNA2, SPP1, EPSTI1, CORO1A, DDX60, CAPG, CRYM, CMPK2, GPR171, FHL1, PDZD11, PSMB7, THBS2, IFITM3, RGS19, ARHGAP30, PARP8, COL3A1, CXCL9, NEURL1B, CYP26A1, MAD2L1, SHANK2, SAA4, TLR3, CXCR3, TMEM45B, HMCN1, SH3BGRL3, IL10RA, CAPRIN2, DAAM2, BCL11B, BATF, GABRB3, GSDMD, GIMAP8, CCDC138, LRRC14B, OGG1, RAP1GAP2, RGL1, COL6A1, IDS, GSDME, CACNA2D1, ITM2C, TOR4A, TOP2A, FRK, ARL6, PDE1A, CD28, FILIP1L, MAP4, CKLF, GCNT1, CDKN3, DUSP6, IRGM, MCM5, SPRED1, CCN4, GBP2, TRARG1, TTC8, TFPI, ZBP1, ETV5, KCNK13, COL14A1, MX1, CPNE2, ETS1, SAMD9L, SLC17A4, P2RY6, CST3, PRELP, MSRB3, NAAA, EMILIN1, ASB2, FUT8, STARD3NL, TSC22D1, NRN1, PSMB9, SPAG5, CD34, SPARC, PDIA6, CCDC3, TMEM67, TAPBPL, MCL1, IFIH1, MID1IP1, RBL1, TGFBR3, EVI2A, GINS2, GSAP, BCL2, PER2, FXYD5, FBLN5, IFIT1, SMPDL3B, SNX32, CAP1, STAT1, GPX8, NMRAL1, B3GNT9, DNASE1L3, PRSS23, CTSC, LRAT, ITGA9, LRRC32, SMOC2, ENTREP3, TCF19, FGL2, PPP1R1B, STXBP6, CPAP, IFI35, EIF4E3, SPIB, PLEKHG1, PAM, FAM180A, MYO1F, ARHGEF6, BATF2, SDF2L1, PFKFB3, IRF5, PTK2B, TEK, NR0B2, FADS3, LAMB1, LRP11, NOS2, TAP1, SEMA3D, ARHGDIB, ATG4A, GZMB, EMP1, IRF9, GABBR2, GSN, RUNX3, EID2, SCAI, CYP1A1, KIF23, HERC6, SLC68A1, PALLD, KLHL36, CENPC, SLC25A4, HEATR5B, WFDC2, CCL5, IRF2, CDCA5, PLEKHF1, FLYWCH1, HSCB, THY1, CNN2, CLIC1, CEMIP2, MTHFD2, SLAMF8, FAM47E, GRAMD1B, POLR3GL, ITM2A, FRG1, ABCA2, FABP2, EHBP1L1, GPSM3
Column: Table_4.xls-Sheet1-Unnamed_1
Caption: of NAFLD progress group, including 674, 533 and 134 DEGs (Figure 3B left and **Supplementary Table S4**)  Click here for additional data file

Genes (91): IRS4, PSMD9, SLC27A1, COL11A2, SHISA6, SMAD9, ADAMTS19, IGFBP2, NIPAL1, EIF5A2, ADGRG7, JUN, SLC25A15, SYTL2, ABHD1, CDC42EP5, ALDOC, RTF2, GPX6, LCORL, SLC25A22, BTBD19, IRS2, DMBT1, H2BC3, CLDN7, GPR135, LMO3, HUNK, FAM222A, MDK, TACC2, TTYH1, GLB1L2, GJC3, ASNS, GPR50, LYPD6, PEG3, TAF9B, CTXN3, SPEG, NOCT, FSIP1, SCYL2, TUBA8, DSCC1, AGXT, HSD17B7, APC2, ELOVL3, PDP2, MARVELD3, TRPC4, ZAP70, OTOGL, MSMO1, TPSAB1, TMEM11, ATP10D, TOR3A, TBC1D8, HACL1, CNTRL, LRRC63, TAS1R2, SQLE, RFX6, DUSP8, ADRA2A, TRH, CENPU, HIP1R, CABYR, CYP26C1, GRIN2B, PSPC1, SFTPA1, SPRYD7, MTFR2, DCT, LY6G6F, HSPA1L, AMDHD1, PER3, CFAP100, ETNPPL, PLCXD3, PGR, SAPCD1, PARD3B
Column: Table_4.xls-Sheet1-Unnamed_2
Caption: of NAFLD progress group, including 674, 533 and 134 DEGs (Figure 3B left and **Supplementary Table S4**)  Click here for additional data file

Genes (623): PSTPIP1, JAML, IL3RA, MCM5, NUCB2, FOS, SEMA4D, ADAM8, MECOM, EHD4, CRYBG2, CCL22, CD14, ITGB2, DNASE1L1, RNF144B, TNFRSF19, TRAF1, CLEC10A, MARCKSL1, HTRA1, NTRK2, CLEC9A, LILRB4, TIMD4, FBN1, CYGB, CAPG, CD3D, GNG10, PDE4A, RASGRP1, PIK3R6, SLC2A3, LIMK1, ARHGAP45, PPFIA4, MATN2, RGS3, SLAIN1, MYO9B, CD86, FAM78A, RENBP, IL10RB, NRROS, CD101, CD34, THEMIS2, LCP2, PRKAR2B, ICA1, CACNB3, IRF7, IFNGR1, PPP1R18, IKZF1, RASGRP3, MEFV, LYL1, KLF2, UBA7, HIC1, CYBB, SGCE, SAMHD1, GZMA, PSD4, POLA1, HMOX1, MYO9A, NCF1, ADGRG5, MS4A4A, GCSAM, AP1S3, ZBP1, FCER1G, PPIC, ADAM19, RNASE6, PARP14, UBE2L6, MRC2, BATF3, THBS1, TAP1, KCNK6, FXYD5, ADGRE1, SMAD6, ACSL4, TNFAIP3, SLAMF8, ALDH3B1, ATP2A3, MIGA1, ITPR3, IFI30, TNNI3, IL17RD, PDIA6, MS4A7, OST4, DUSP2, PYHIN1, OLR1, LGMN, PADI2, UBD, PARP8, SOX4, ARMCX1, CEP192, METRNL, NFKBIE, UHRF1, RGS10, TNFRSF21, ADAMTS2, RARB, LXN, CYB561, DYNLL1, TBC1D4, EIF4E3, MEIOB, SUSD3, CD300LB, CARD11, FAM47E, PACS1, MARCO, CD93, CXCL2, RASL11A, CD52, SGCB, GSTM3, BMP5, ESCO2, XCL1, ARHGAP22, ARHGAP4, SERPINA7, LST1, LTB, SERPINE1, PYCR2, CCDC102A, S100A9, GMDS, MSC, CKB, MID1IP1, DUSP6, DNAJB13, BLNK, CCL3, NES, TSPAN7, PACC1, CASTOR2, ICAM1, PCOLCE, CPNE2, STAMBPL1, TREM2, GPR160, TMEM176A, FYB1, PRDM1, CCL2, IL1A, SYNDIG1, CSF2RA, AQP8, WAS, TSTD2, RTTN, CEACAM16, GDF10, ARHGDIB, LOXL2, CAP1, SDC3, FSTL1, SCD5, COL3A1, FRZB, PTPRE, ACAP1, SLC16A3, BATF, NFKB2, VAV1, LCK, KLHDC7A, RGS1, LSP1, SRGN, SERPINA12, PBX4, SH3BP1, CCL4, UST, GCNT1, ICOS, LAMC2, TAP2, TNFAIP8, PFKFB4, GSAP, OLFML3, CD180, STEAP4, KIF21B, KBTBD11, CD5, SELPLG, CMPK2, COL6A1, GBP2, RALB, RELL2, CCDC88B, ENTREP3, RTP4, NAALAD2, ARHGEF16, TMEM164, FPR2, IL36G, CX3CR1, SNX20, PKM, ST6GAL1, CYS1, GPR84, OAS2, LPXN, PRMT2, GADD45A, SCIMP, CXCL9, CCR2, CIITA, CDC42EP3, ITGAX, CASP1, SHISA5, ATAD2, PKP3, BATF2, LILRA5, COL6A3, CSF2RB, PIK3R5, MAP4K1, TSPAN32, PDGFRB, SLC7A7, ALOX5AP, NANS, CLEC1B, EHBP1L1, SLAMF7, EFEMP2, RASA3, FLT3, PPM1J, CDK5R1, RBL1, EVC, THY1, TSPAN3, CD200R1, FHOD1, GPR18, PLA2G15, SASH3, SULF1, ST8SIA4, CD69, EXOC3L4, CFP, CXCL1, VCAM1, SYK, NCKAP5L, HVCN1, SLC41A2, IFIH1, ISG15, DAPP1, FGD2, MXRA7, FAM149A, IL20RB, SRPK2, SP140, FLI1, PRG4, HAUS8, FADS3, PTGIR, IFT22, TES, SPRED1, IER5, STX11, SYT11, SPN, INPP5D, IL1R2, GJA10, ADORA2A, ADAMDEC1, FLRT2, ARHGAP44, LTBP3, GABRA3, COL1A2, ZSCAN18, PLEKHG1, CKLF, NKG7, MXRA8, ACTN1, SNAI2, CD83, RIGI, TNFAIP2, MYO1G, S100A6, LHFPL6, KCNJ2, DDX60, CHST14, ST6GALNAC4, SMPDL3B, AKNA, CCR1, CEP250, ARRDC3, TBXAS1, ATF3, VSTM4, SH3BP2, BST1, ZDHHC2, MEST, ITGA4, CCDC138, GBP7, IL16, RASIP1, GCK, CD274, ADAP1, PARVB, SACK1A, SDF2L1, UNC5A, LY6E, AXL, NEDD9, BST2, CXCR6, FNIP2, CLEC6A, IFT57, SYT9, GZMB, PLD4, HK3, MICAL1, ADGRV1, FABP4, IFI44, CALHM6, TIFAB, GALNT10, CDK14, ITGAE, KCNJ10, IL18BP, TMEM178A, IRAK3, CRYBA4, TMEM221, TUBA1A, HCK, IRGM, MSANTD3, ASAH1, P2RY10, ABCC5, SERPINH1, HEYL, RIPK2, GBP3, PSMB8, ZMYND15, BANK1, LAIR1, AIF1, NXPE3, CDS1, SH3PXD2B, MLEC, DRAM1, PTGS2, MBP, CORO1A, TBC1D10C, DPEP2, BASP1, AKR1B10, RAB11FIP5, TMEM26, SACK1F, STAT1, POLD1, TLR2, CYTH4, PSMB9, SPATA6, ICOSLG, GFRA2, PLXNA1, AK7, GPR141, ELF4, FGL2, RALGDS, NEURL1B, PALM, CRYGN, KLRB1, IL10RA, ARL4C, NFKBIZ, ARHGAP9, GPR171, ASB2, VILL, RAB19, IKBKE, CXCR3, VASN, FAM217B, CD5L, MEIS3, LDAF1, PTPN22, CTSC, PIK3CG, MCUB, CMTM3, RFTN1, PLCG2, TRIM47, EVL, NIPA1, RCN3, EHD2, ANKRD37, PILRA, SCN1B, JAK3, IGFBP7, SNTG2, COTL1, CXCR4, RASA4, ITM2C, HCAR2, SHANK2, EMP1, TLR4, CH25H, KLF6, HAP1, SPIC, RAB31, PSMB10, TMEM51, WDFY4, LIMD2, CD247, TRPV2, PTPRO, SLC25A24, RINL, GPC6, EGR2, TLR6, RAB42, MYO5A, CCL7, NUPR1, PTPRC, CDCA7L, ESYT1, CEP55, KCNK2, CD8B, SLC29A3, ACSBG1, ANXA5, FRMD4A, PRCP, NTAQ1, IQGAP1, KIF15, SH3BGRL3, KIF23, SLC66A3, DPYSL2, TMSB10, ADAMTS9, S100A4, WTIP, PRKCB, SELENON, TAPBPL, MMP2, PODNL1, PRAF2, ACSS1, ARL5C, BTK, CD84, DDR2, KCNAB2, CCR7, PLAUR, BCL2, TIFA, PLXND1, IL34, DERL3, RELB, AGTRAP, RTL5, CLSTN2, ARHGAP15, ITGB7, BUB1B, CD7, DEFB1, MGAT4A, PTGIS, RUNX3, HDAC9, KDM2A, TNFSF10, PLEKHO2, REEP5, TXK, CYRIA, DOK2, PANX1, OXCT1, SPP1, F13A1, GUCA1A, ADAMTS7, PITPNM1, P2RY12, HCLS1, CPE, FLNA, ATP5IF1, GRK3, EPSTI1, RBMS3, ANKRD13D, TIMP1, MSR1, GLIPR2, SPIB, EBI3, CLIC1, LAMA2, CLEC4D, CDCA5, ALDH18A1, HACD4, PROCR, CTSW, SMOC2, TLR3, IER3, CCDC88A, PTK2B, RAP1GAP2, KNL1, COL5A1, NXPE2, CD6, ARHGAP26, HCST, EDA2R, SMIM3, ARHGEF6, TLE3, GLIPR1, PIK3CD, IFIT1, GPAT2, SOAT1, AMER2, HK2, PTPN18, IL33, ACVRL1, SIRPA, DOCK2, IRF5, CNN2, MVB12B
Column: Table_4.xls-Sheet1-Unnamed_5
Caption: of NAFLD progress group, including 674, 533 and 134 DEGs (Figure 3B left and **Supplementary Table S4**)  Click here for additional data file

Genes (421): B4GALT6, IP6K2, PMEPA1, TMEM89, HSPA1B, ADAM15, THBS2, AK1, CIDEA, HOXB2, ARHGAP19, FRK, PFKFB3, CSF1R, ABCG1, DKK3, OTULINL, C3AR1, LMTK1, MCM3, GRK1, FCGR1A, MPEG1, FILIP1L, LCN2, RAD51D, ANKRD44, MUSTN1, ARL6, FPR1, LHX6, ATG4A, ANGPTL2, IRF8, PLAGL1, ETS1, CRISPLD2, PHLDA3, MX1, PIP4K2A, VSIG4, SLA, ARHGAP31, CD63, ANTXR1, RERG, PPP1R14A, PLSCR2, RIPK3, RGL1, COL14A1, MCOLN2, VAT1, MARCKS, POLR3GL, ABTB3, ART3, PAM, RNASEL, GNAS, PLEK, PLA2G7, GABRB3, CRTAP, PPM1H, LY75, FAM124A, NOS2, SLC13A5, TGFBR3, RGS16, MCL1, ACY3, CTBP2, GSTM4, ARHGAP11A, CDH5, ACER2, EPHA7, LRRC25, SLC9A1, CCDC3, HERC6, STARD3NL, ADM, TWF2, PXDN, TMEM67, CTTNBP2NL, CYP20A1, CD300LD, PDGFRL, STK11, TRIM35, B4GALT5, VIM, EHD3, NCKAP1L, MAPRE2, GDPD5, PDGFB, EDNRA, CEMIP2, WLS, C1QB, GPIHBP1, ARL11, ZEB2, AMZ1, NFAM1, ANXA1, EXOC4, ZMAT1, NMI, CRIP1, LGALS1, PDE5A, TOR4A, NBEA, NELL2, WIPF1, HPGDS, SHISA2, C1QTNF7, GLS, IGSF6, IL7R, EVI2A, LAPTM5, LRRC32, UNC93B1, IGFBP3, OSBPL3, GSDMD, BGN, GBP1, SLC16A9, STK10, GAS7, ESM1, TAGLN2, GATM, GLTP, KLHL36, SPRY1, MAFF, ATP8A1, STAB2, GPM6B, PALM2AKAP2, SLFN5, NPAS2, GPSM3, IFITM2, TGFBI, PLSCR1, CD44, TPMT, ZC2HC1A, ARHGAP25, TSPAN13, FERMT3, VCF1, CERK, FUT8, PER2, SERPINB9, NCF4, FBLIM1, GINS2, COLEC11, SLC15A3, FHAD1, SEMA3D, NAGK, ANXA3, TMEM45B, EMP3, SPARC, CHCHD6, EMILIN1, GMFG, GGTA1, ABCC1, LRAT, NPC2, NXPE4, GOLM2, ENTPD1, THBD, CFD, JDP2, FOLR2, ABCC4, MYO1F, PDLIM1, MAMDC2, MAN1C1, RRAGD, EFEMP1, ARVCF, LPAR1, HMGN3, RIPOR2, PDZD11, HDC, PLGRKT, TLE1, FASTK, PRSS23, CLEC7A, CAPNS1, RAB20, CLIP2, ADAM11, ARHGEF2, TMEM86A, HAVCR2, GPX3, KCNK13, ITPRIP, KCTD17, CRYM, PLPP1, DPT, PRELP, ITM2A, AKT3, C1QC, TNFRSF11B, SAMD9L, ITGA8, NCAPG2, CYP1B1, PRIM1, GEM, ARRB1, APP, MSN, PCDH17, C1QA, FCGR2B, LAMB1, LRRK2, KCTD12, SEMA6D, DCN, FRG1, CYTIP, SELENOM, LZTS3, TM6SF1, CD300E, PAMR1, SIM2, LY6D, IRAG2, DCAF4, PIGB, TREML2, NR0B2, GDPD1, CBR3, GSN, RUFY4, PTGS1, IFITM3, CCR5, RELN, FBLN5, GJA1, GLIS2, PRR5L, TENT5C, TFPI, SLC38A1, LIFR, HPSE, ICAM2, FHL1, CD48, RAPH1, PGM1, VLDLR, GALNT6, TLR7, NAV1, P2RY6, SKP2, HLX, GPNMB, HIP1, RGS19, APOA4, GUCY1B1, CCN4, ITGA9, SMPD3, GOLM1, BEND4, EID2, PRICKLE2, NID1, CD72, SLC25A4, MLKL, WT1, CD74, NTN1, MMP27, TIPE2, WFDC2, IRF9, NUP62CL, SEMA5B, PF4, ASB4, DSE, PLEKHO1, TMEM204, TNFRSF11A, ADGRA2, UPP1, COL4A1, CKAP4, TBC1D19, LY86, GNGT2, GNG2, MAP3K8, PPP1R1B, DNASE1L3, SLC11A1, CD68, CLRN1, TCF21, CALHM2, NIBAN2, CCL5, CCDC148, IFIT2, CLEC4F, FAM180A, MTHFD1L, PHLDB1, ADRB2, TNXB, DYRK3, ADAMTSL2, GAL3ST1, RAMP1, CCNG1, MAP2K6, BIN2, CHST7, SLC9A9, POU2F2, GPX8, MCM6, LYVE1, HSPA1A, APAF1, CTSS, SLC16A13, ARB2A, PPM1M, SLC17A4, METTL15, LUM, PDLIM2, ABR, CSF3R, NIN, GDF2, EFNB2, FAM229B, NCS1, ANO6, DDR1, ANXA2, RCAN3, SNN, MYL12B, ESR2, CYBA, VEGFC, RAB8B, TYROBP, GRAMD1B, PDE1A, CYP26A1, PLAC8, CDC14A, MICALL2, SREBF1, CD53, ETV5, CCBE1, PMP22, OIT3, ADGRG2, PPP1R9B, DAAM2, MSRB3, SLPI, ARHGAP30, TSC22D3, ATP8B2, SPNS2, ZSWIM6, PDGFRA, CRYAB, KLRD1, SSTR5, FAR1, RNF213, CALHM5, TEK, FABP2, FBXW5, EMILIN2
Column: Table_4.xls-Sheet1-Unnamed_6
Caption: of NAFLD progress group, including 674, 533 and 134 DEGs (Figure 3B left and **Supplementary Table S4**)  Click here for additional data file

Genes (99): ANKRD55, MAML2, ADRA2A, SPRY3, RNF212, TEX35, SYNDIG1L, P2RX3, SFTPA1, HMX1, RFX6, SPEG, MFSD2A, IL17F, HHAT, ADAMTS19, GPRASP2, RPGR, FEZF2, TRH, P2RX1, COL11A2, GLB1L2, HADHA, SLC25A25, AMDHD1, CCNE2, CRAT, LY6G6F, HOXB3, TRPC4, PSMB7, TMEM61, ACOT1, PCDHB4, CFAP100, KLK9, PDK4, LMO3, KRT6A, IRS2, CTXN3, TNNI3K, ATP10D, ZDHHC19, PRELID3A, NTSR2, GLP1R, SMAD9, PER3, PMEL, GPX6, UTS2R, SYTL2, TGFB2, PDCL2, GAPT, UNC79, PDE4B, ASB18, ELMO2, CBLN4, ZBTB16, HSPA1L, CNTRL, CLDN7, PAPOLB, KRTAP11-1, CDK5R2, OTOGL, KDM5C, CENPF, CNKSR1, TAFA4, GABRG3, TRDN, PGR, EVX2, EIF5A2, IGFBP1, ACOT2, SHC3, MSMP, CACNA2D2, PLCXD3, TBC1D8, PRSS33, GADD45B, SDK2, ACTRT2, GADD45G, TM7SF2, RAB30, IRF1, SPRR1A, IRS4, ADGRG7, TPSAB1, FLVCR1
Column: Table_4.xls-Sheet1-Unnamed_7
Caption: of NAFLD progress group, including 674, 533 and 134 DEGs (Figure 3B left and **Supplementary Table S4**)  Click here for additional data file

Genes (40): GSTT1, RAG2, CSF2, NFE2L2, LDLR, TGFB1, MMP1, PPARA, ACE, PRF1, CYP1A2, PPARD, SCARB1, ATP5F1B, IL4, CYP17A1, GSTA1, IL1A, TNFRSF1B, IKBKG, CD14, ADIPOQ, CYP2E1, GSTP1, LEP, GSTM1, B3GAT1, ABCB4, F2, SREBF1, SERPINB2, FGF21, PNPLA3, LAMA1, LIF, XBP1, IL3, JAK2, SIRT1, FAS
Column: Table_6.xls-Sheet1-Unnamed_5
Caption: et al., 2013; Wang et al., 2017. We searched NAFLD related information in CTD (**Supplementary Table S6**)  Click here for additional data file

Genes (163): MS4A1, TNFRSF1B, COL6A1, TNFRSF19, APAF1, CD3D, CD247, BTK, FAS, ABCB4, GNG2, IRF5, LIF, CXCR3, CD72, LDLR, CCR1, CXCR6, ADIPOQ, CD48, CYP2E1, CD34, TNFSF10, IL20RB, THBS1, ADRA2A, IL10RB, PIK3R5, LAMA1, LAMC2, PIK3CG, INHBB, PSTPIP1, PDGFRA, COL4A1, GPX6, CARD11, CX3CR1, IKBKE, CCR5, KLRD1, TNFRSF11A, IRF7, CXCL9, CCR2, CCL2, VEGFC, HCK, SREBF1, CD5, IL1A, GSTP1, EDA2R, COL5A1, CCL4, PARVB, RAG2, IL7R, CSF2RB, MMP1, ACVRL1, GPR50, CSF3R, LTB, CXCR4, IRS4, ADCY7, JAK3, LAMA2, CCL3, GNGT2, SIRT1, CCND2, SPP1, TNFRSF11B, LEP, WAS, PNPLA3, ICAM1, ITGB7, TNFAIP3, GRIN2B, DOCK2, HMMR, IL3RA, TLR3, B3GAT1, FGF21, FLNA, BCL2, GRK5, CSF2RA, CCL5, PRKCB, AKT3, GSTT1, COL3A1, XCL1, TNXB, MAP3K8, PRF1, GRK1, BLNK, JAK2, MEFV, GSTA1, ITGA4, CASP1, CCR7, INPP5D, PIK3CD, CSF1R, IRS2, CSF2, MAP2K6, SCARB1, FLT3, PDGFRB, CCL22, CCL7, CD86, GSTM1, ITGA9, TLR7, CD14, NCF1, ATP5F1B, TNFRSF21, HCST, TLR2, PTK2B, CD7, STAT1, COL1A2, CD8B, DAPP1, LCP2, TLR6, VAV1, CD2, CXCL1, CYP26C1, IKBKG, ICAM2, PPARD, IRAK3, F2, CYP1A2, THBS2, PPARA, GNG10, PF4, IL3, LYN, TGFB1, IL4, ITGA8, ACTN1, ARRB1, MYL12B, SDC3, CYP17A1, IFNGR1
Column: Table_7.xls-Sheet1-Unnamed_1
Caption: STEM analysis (Figure 3), and then constructed the networks of gene-pathway (Figure 5 and **Supplementary Table S7**)  Click here for additional data file

Paper: PMC6558193 (part 1 of 2)
